Gene lists read by software from the paper's tables and supplementary files (Rummagene). Names were converted to human gene symbols, whatever the organism studied; row order is not kept.

Genes (14): BBS9 C12orf57 C2 C3 C4A C5 C6 C7 C9 NUCLEOLIN PLAC8 POLR3H SUPT20H TBL1XR1
Column: ao4c00188_si_001.pdf-19-N1

Genes (8): C12orf57 C2 C3 C4A C5 C6 C7 C9
Column: ao4c00188_si_001.pdf-31-F1

Genes (10): C12orf57 C2 C3 C4A C5 C6 C7 C9 PLAC8 SUPT20H
Column: ao4c00188_si_001.pdf-40-C1

Paper: PMC11170762
